Paper: PMC6682981
Gene lists read by software from the paper's tables and supplementary files (Rummagene). Names were converted to human gene symbols, whatever the organism studied; row order is not kept.

Column: nutrients-11-01457.nxml--Symbol
Caption: can also be linked with risk of diabetes, cardiovascular disease (CVD), and cancer [5]. **Table 1**  Functions and significance of selenoproteinsGPX1GPX2GPX3GPX4GPX6DIO1DIO2DIO3TXNRD1TXNRD2TXNRD3SELENOHSELENOISELENOKSELENOMSELENOFSELENONSELENOOSELENOPMSRB1SELENOSSELENOTSELENOVSELENOWSEPHS2
Genes (25): DIO1, SELENON, GPX3, SELENOK, TXNRD2, MSRB1, GPX2, SELENOO, GPX6, GPX1, SELENOT, SELENOF, SELENOW, DIO2, SELENOI, TXNRD1, GPX4, SELENOS, DIO3, TXNRD3, SELENOH, SELENOM, SELENOP, SEPHS2, SELENOV
